Source: Rummagene, which extracts columns of genes from supplementary tables. Genes are given as human symbols even where the study used another organism, and not in the table's order.

Genes (164): CDS2 IMPA2 PDSS1 UBA3 GNG10 IL21R IL16 FCMR SASH3 IER3 PIN4 IL17A ZUP1 ID3 BDH2 TNF MAPKAPK2 REL IRF1 CD44 SP3 SIRT6 CCDC9 PPID MAPRE2 NEK6 PDCD1 FOXP1 TYW3 BCAT1 PPAN N4BP1 POLB SLC66A3 PIK3R1 KIF5B LAG3 SLC35A1 GEM CD84 DUSP4 SMAP1 EXOSC1 IL18R1 PPP1R8 C2CD3 CD226 IRF4 BCDIN3D GADD45B RHOF METTL16 MTA3 TREML2 TMEM109 GPR65 TRMU FDX1 IKZF3 PDLIM5 NGLY1 STAT4 NHEJ1 PRKCSH STAT5B SERPINF1 ADI1 CD24 CTLA4 TBL2 INPP5B CAMTA1 MED21 ITGAV GTPBP4 RPF2 RAMP1 PLEK STAG1 RNF181 SOCS2 SYTL3 CHD2 H4C4 INO80C MAPKAPK3 TTC27 MOV10 FASTKD2 DHX9 CCR6 TACC3 MRPS22 ZNG1A ACSL4 EEA1 BCL2L1 LTA NGDN SH2D1A SLC15A3 IL4R TSPAN6 CD5L CD40LG DEGS1 CSNK1E ICAM1 PDGFB DOT1L DAPL1 ITM2A RIPK3 ASRGL1 GNPDA2 NFKBID CEP57 INSL6 LINS1 PROCR MAGOHB EGR2 ZFP36 HIVEP3 NIP7 COG6 CCL20 SUSD3 SLC25A13 ACIN1 NIF3L1 STK38L MTPAP BTBD19 GALK1 ABCG1 SPSB3 TNFSF9 TM2D3 IRF2 ASB3 CENPM CYSLTR1 ZBTB32 TGM2 OLFM2 SIRAL2 GATM TPR IL24 MAF1 EXT1 SLA CEP55 GTF2E1 IL9 ECE1 IRAK1 IFI35 EBI3 PSRC1 CYLD IL2 GBP2
Column: NIHMS2092659-supplement-2.xlsx-Table_S1-symbol

Genes (1250): ABCA1 HK2 TPX2 RHOQ SIGMAR1 MXD1 TSPO TUBB2B TEC ORAI1 GNPNAT1 DBI CTSL RRAGD DCXR RTKN2 TPD52 BRCA2 NDRG1 MT-ATP6 PTPN4 GLA EHD3 HMGB2 CENPM CASTOR1 CAPN5 NR4A2 EVA1B ARHGAP45 IRF6 DNAJC3 CD72 PXN ADAM19 IL3 GRAP2 SEMA4C IAH1 CYSRT1 MXI1 SMTNL2 AR USP18 EEA1 RPS12 POU2F2 SATB1 EIF4E3 THEM6 KIFC1 CRELD2 EGR2 LIPE DUSP14 CD84 NRN1 MYO5A RRAS RICTOR AHCYL2 RNF208 GART BEND4 CD274 SLC2A1 STARD5 GPR171 CKAP2L ASS1 SNX18 GNA13 CITED2 SLC43A3 NIN FBXO5 NABP1 FLNA CD63 PKP2 PML RAC3 SESN3 RFLNB PROCR CRISPLD2 IRF5 EIF4A2 PELI2 MGST3 SMTN RPS27L CDCA8 BCAR1 ANKRD37 FRMD4B RNF19B CYRIB UPB1 UBASH3B CD44 BNIP3 MALT1 HILPDA KCNK7 PIK3R1 RASSF1 PPP1CB TNFAIP3 MPHOSPH6 GYPC ITGA4 COX6B2 GRAMD1B H2AX CYSTM1 ARHGEF3 ID1 INTS4 ACAP1 ALPK2 CCL4 MYC TUBA1B ITGA3 PDGFA DUSP5 ZFP36L2 LTA TK1 GPR183 CX3CR1 GPR146 RNF157 KLF6 LSP1 FOSL2 PLCD1 CCL5 IKZF4 SLC29A3 CYSLTR1 TACC2 SMIM3 FRAT2 S100A6 NPC2 POLR2G C1QTNF4 RORA VIM SFPQ CCNE2 ASCL2 LGALS7 KLK8 RASA3 CLCF1 PENK AKAP13 GRINA MVD LIF YPEL5 CCR6 CST7 NEFH HIVEP3 MT-ND4 ANXA2 NCF1 GNB4 CHD3 CD200 FUS LY6S SHISA5 CALM2 CD247 CD80 CD83 PLAAT3 GADD45B SMAP2 RRAD MCTP2 CCNB2 CPNE2 OSBPL2 PSRC1 BACH2 IL18R1 IL6 PDGFB IER2 ILDR1 ANKRD55 SPHK1 LDHA GCNT2 IRF7 APLP2 CDC25B PDE6D GAP43 ARL5B ENDOD1 CHST12 ACVRL1 RPA2 OSTF1 INCENP IL10RA ATF7IP NT5DC2 NFKBIE GCH1 AMZ2 CELA1 PTP4A3 ZBTB32 ERG28 ITGAV HSD17B7 ABI3 CLK1 IL33 CD101 RFC3 MOV10 SH2D2A H1-5 EBF1 CYP51A1 CDCA7 H2BC14 TSPAN6 KLHL6 ZBTB1 PRNP MARCKS NEBL SEMA7A ZYX USP22 YPEL3 CCNF THEMIS FTH1 GPR68 RIPK2 CCNA2 BCL2 LCP2 IL16 STX11 TOP2A TNFRSF8 LONP2 B4GALT4 MGARP PDIA6 CCDC88A TRPS1 ABCB9 SERPINF1 MCM3 SOCS1 GALNT9 SMOX SERTAD1 IDI1 TEX264 LARS2 AK7 SUSD3 LPP LAMC2 DDX3X CKB NEURL3 CD40LG MED30 H4C4 H3C8 NIBAN1 NOLC1 UBC FABP5 IFITM3 CRTAM CORO2A NOS2 TPBG RIPOR3 CD3G GMFG TMEM108 KREMEN2 SEMA4F GBP4 IFIT1 CACYBP MAP2K3 TMEFF1 SRM NPM1 HNRNPDL H1-4 CTH TUBA4A RGS16 IFI27 VLDLR TNFSF11 KLRC1 GRAP TIAM1 PRC1 SOX5 IL17F DRC9 HERPUD1 PPRC1 FLNB PTMA DERL3 NR1I4 SHMT1 TNFSF4 NKG7 NTRK3 PYGL VCAM1 NUCLEOLIN TNFSF9 ITM2C MT-CO1 IRAG2 FYB1 F3 RBPJ SYTL3 ICOS TG TSC22D3 ATF6 BTLA SAG MKI67 RRM2 PRXL2A CEBPB PLOD2 ADM CIART ATXN1 LIPG PDLIM4 PRR13 MYL12B PPP1R3B RNF149 LTB NFKBID CPD FAH PDE4D STC1 ING2 MICAL1 CYTH4 STAT4 PDIA3 NEK6 CD27 SMC2 SLC15A3 PFKP CENPA BUB3 MAT2A LIG1 PCGF5 CD5 OSM FZR1 RASGRP1 SGK1 RAMP3 CDKN2D GBE1 PLCD4 IGFBP7 SELENOS TENT5C TGM2 JUND RAB39B LRRC8C POU2AF1 DOT1L CAPN2 CASP6 PTGS2 CTTN DDT HNRNPU MIIP RDM1 PDZK1IP1 UTF1 EGLN1 EEF1A1 MT-ND5 STAB1 TFF1 AFP HYOU1 SYTL1 FBXO2 OASL TOMM5 CDCA5 KLF2 TGFBR3 CD9 FKBP11 DUSP3 CCDC86 RILPL2 SYN1 HMGCS1 ENO3 MAP1LC3A CEP55 TGFB1 DDIT3 IFRD1 UNG BSN JAML HDAC7 TDRKH CCNB1IP1 RPL30 PLCXD1 DIP2B HSPA4L RACGAP1 NMRK1 ECE1 MTSS1 BDH2 H1-2 ARAP2 NEIL3 ALDOC IL24 H1-3 BIN1 GPX1 ITSN1 CLDND1 PIM2 GIMAP7 STAT2 PARP14 RAB34 PMAIP1 SELP AURKA SLC16A3 UPP1 LMNB1 PIM3 CXCL3 RHOD FCRL1 PARP4 CCNG1 GNL3 AREG SAPCD2 BAMBI TFRC PRDX1 HNRNPAB BBC3 CDT1 ISG15 DNTT AHNAK LBP TNFRSF9 IL2RB CCR7 PRR29 CDH23 BCL3 LAMC3 ISG20 INKA2 SELENBP1 PLSCR1 CHCHD4 RAB33A MAP3K20 NUPR1 PRXL2C TNFRSF13B NDRG2 NDC80 GUCA1A PIK3R5 CCNB1 P4HA2 ARHGAP31 IFIT2 STRIP1 GZF1 BCL2L11 TBC1D4 TFAP2A PPIC ALDOA PIMREG FUBP1 ANXA5 CTSF KDM6B BIRC3 HMGCR E2F8 IER3 VSIR YPEL2 TENT5A CCRL2 GPR83 DDIAS CD24 ATAD2 GPR18 IL4R PPM1J CDK1 S100A3 CD40 IRF8 CYB5A GSN MARCKSL1 TESC EGFR SPSB1 KCTD14 CDKN3 H4C14 GBP2 ATP2B4 TCEAL8 AGAP1 MBNL3 ERMN AFF1 HNRNPLL DNAJB9 TIMP1 MIS18BP1 CALCRL GIMAP5 SCCPDH GZMB APLP1 COX6A2 LDHB TIGIT VEGFA CNDP2 PLP2 TUBB6 CBLB NOP10 ENTPD1 GOLM1 H2AZ2 ATF5 TACC3 KLF10 SELL DAPL1 TMEM140 CTSC HMOX1 CCR4 ARID5A TGFBR1 JARID2 MPZL3 OGFRL1 RAP1B KHNYN ACTN1 STAT1 IL17RA CYP2S1 CRYBG1 ADORA2B CIB2 IKZF3 PREX1 RUNX3 PDCD1 C3 EVL CCDC71L SERP1 MCM4 UBE2S SWAP70 SLC7A3 PRDM16 SRGN ACAT2 CCNG2 EHBP1L1 ODC1 DCTPP1 SQSTM1 ABHD18 CYTIP LGALS1 TNNT1 MED14 FOXP3 TMEM176B HDGFL3 CDKN1A MCM6 PLK2 AXL RPS15A H2AC8 CDCA3 B3GNT8 INHBA HBP1 TRAK1 SMPD1 CALHM2 CYB5R1 FAM171B P3H4 KLHL24 GTSE1 PRSS50 ST6GALNAC4 MAGED1 PBK MPZL2 H3C6 ASPM SELENOM ALDH1L2 PLK3 LAD1 ULBP1 RNF130 TRIB3 DUT DGAT1 ANGPTL2 PKIB MUC1 RAP2B TYMS IL17A MYO10 CHAC1 SDC4 ICAM1 ASB16 CD74 RGS2 MYO3B CISH AHR CENPE IL2 FHL2 PSMB9 NFKBIZ FUT8 HNRNPD DLG2 TNFRSF18 PKP3 TSPAN3 SLAMF6 ATP1B1 DNMT1 CASP1 CDCA2 LTB4R IKZF2 RGS1 LUM KIF20A MAF GBP5 MAP1B LY6E SLC16A6 ACSBG1 DLEU7 PPFIBP1 LDLRAD4 GLIPR1 LRRK2 CCL20 H2AZ1 PRR11 H4C9 METRNL CNP AGPAT4 CCND2 NIBAN2 ADORA2A SYNGR1 GADD45G CCNE1 SERPINB9 SNX10 KASH5 ARHGEF39 SRSF2 SMAD7 DCLK1 DDIT4 CCL3 RBMX EEIG1 MT-CO2 HSD17B10 KIF22 HMGN3 SOCS3 IL7R ADGRE5 CRIP1 DUSP4 STMN1 TM6SF1 MSMO1 NAB2 STC2 IL21R TREML2 GLS2 TXNIP SLC2A6 EGLN3 FOXP1 THY1 COXFA4 LMNA ASNS KCTD11 TIPARP IER5L NRIP1 VPS37B KIF11 TAPBPL RGCC BEND5 SESN2 NCF2 RRM1 SP140 SLC2A3 PDPN PLEKHF2 MAFF RRS1 GYS1 H1-1 MXD3 LAG3 DNAJA1 FLOT2 BHLHE40 HBEGF SEC11C PTPN5 SMYD3 SPC25 GIMAP4 GSTT2 PICALM ANXA4 SH2D1A JUNB S100A11 MTAP CRMP1 FAM107B LPXN SLC4A11 ZBP1 TMEM97 TXK CD28 KCNA3 PLCG1 LRRFIP1 TNFRSF4 CCR8 ZNF318 DGLUCY FILIP1L RAB11FIP4 FSCN1 H2AC6 SOX4 BTG1 CD81 RHOB TBX21 PNRC1 IL1RN UCHL1 PIM1 IL2RA ID3 KCNMB4 SRGAP3 IFIH1 FHL3 EIF2AK2 RRAS2 IMPA2 STAT3 MAP3K8 VILL MAGED2 CD5L ESCO2 CDKN1B NFATC1 GGTA1 SERPINE2 PMEPA1 PDCD1LG2 ACSL6 S100A10 CHCHD10 EPB41L2 GDF15 BATF3 IFITM2 ESPN IMPG2 IL12RB2 MCM5 OBSL1 RHOC PPAN CRABP2 CASP4 PAK1IP1 TMTC2 TTC39C ME2 JPT1 LDLR PLIN2 CXCR3 PPID HMMR ACTG1 BATF TNIP2 PHLDA3 PTOV1 PTGER2 ZDHHC2 IRF4 SEL1L GALNT12 MUC2 CDC20 CD8B H2AC4 ITGA7 CD86 N4BP1 CD38 ZFP36L1 CAPG AURKB CSF2 PRR7 HNRNPA3 LGALS3 OAS3 JUP IL22 PLAC8 CHAF1B DTX3L NINJ1 MAPKAPK3 CSRNP1 CPOX EMP3 EBI3 LY75 SLAMF1 RGS10 ANGPTL6 GIMAP6 TRAF1 NR4A1 MIB2 MLLT11 ARL6IP1 VAT1 HMGB1 CD2 FOS IRGM ANXA3 RAB20 SLAMF7 PTPN1 SDF2L1 NFKBIB TUBA1C TCF19 KRT83 MTMR7 FASN PLEC PDE4B SLC7A1 PTMS TNFAIP8 TMSB10 RAMP1 NKAIN1 RORC YDJC FLOT1 CALR XBP1 PTPN22 MGLL KRTCAP3 DUSP2 SELPLG CAMK2N1 CEP290 S1PR1 RIMS3 PLA2G12A NAGS TMEM163 JUN GSTM5 CCDC184 MXD4 CD53 DGAT2 FES SRSF7 OLFM2 ANKRD33B ALCAM DNAJB1 FEN1 GBP7 CCDC191 CD69 KIF21B SCD ATM HID1 CYP11A1 PPP1R15A TNFSF8 BTG2 FOSL1 MT-ND6 SCD5 TMSB4X EGR1 NT5E CREM LXN TRMT61A DNAAF5 HEG1 SLC35B1 TMEM176A HSP90B1 BUB1B B4GALT1 SKIL PPIA ATP2A2 CLSPN UBE2C TRAT1 IRF1 PLAUR IL9 PRPS1 SLC3A2 PLEKHA2 NCOR2 MILR1 H2AC20 ERO1A FURIN UHRF1 EMP1 HSPA5 ENC1 INSL6 NAA40 REL TSPAN13 HMGN1 PLAGL1 DPP4 HSPH1 SFN IL21 CASP3 IL1A ACTB DHFR TM4SF5 HIF1A RAB11FIP1 COX4I2 TEX15 PAK1 GPSM2 CEBPD E2F1 KPNA2 KRT16 SAMHD1 TNIP3 ARRDC3 GPR65 ARID3A KIF4A GRN LCP1 KRAS CDC6 HACD1 CEP162 HERC6 BIRC5 MAST4 ITK PLPP2 FUT7 TAGAP IL23A NAB1 LYSMD2 PDLIM5 SOCS2 IRAK2 CD226 PLK1 ITGB2 ASB2 ZFP36 RARA ARMCX6 SPRY1 CRIP2 ATP11B HSPA8 MAPRE2 MTUS2 FCMR STARD10 SDC3 SAT1 SLC7A5 KLRD1 CHD7 SDCBP2 IZUMO1R CBX4 FAM162A PCCA TIMP2 MIF HYLS1 MAPK8IP3 SLC39A10 CLCN5 ENPP2 ASPH ADM2 FAM117B SYP TAPBP AVPI1 PRELID2 FAU H2AC15 EXO1 UNC13A C1QTNF12 DOCK10 PDE7A IL23R ARRB1 DNAJB11 BASP1 TSPAN4 CIAPIN1 CKS2 KBTBD11 PINK1 RTKN CARD19 PYCARD EGR3 GADD45A PDCD4 SERPINE1 KLF4 ELOVL6 LFNG B3GNT2 LY6K SLA ATF3 XAF1 P4HB CXCL10 RAD51AP1 JAK2 H1-0 MYB CTSW NUSAP1 GFPT2 DGKA STK39 ST8SIA4 KYNU R3HDM1 NFKBIA APBB1 OSBPL3 GIPR TESPA1 ITM2A HCLS1 MYH9 KNL1 EHD4 NIPAL1 ENAH AGPAT3 GATM MYH10 STK38L CACNA1S AQP3 SLC13A3 DUSP1 ZNF296 CD70 RHOF ECM1 CCN1 GATA3 DUSP6 PCLAF ADAMTSL5 CNIH3 HSP90AA1 HEMK1 DST GEM ID2 ZMAT3 ARRDC4 MSH6 SDF4 DUSP22 PLEK PERP CLDN4 MLF1 VWA1 FOXO1 UBALD2 REEP6 NR4A3 LGALS3BP TOX2 H1-10 NFIL3 RRP12 MCM7 TNF BNIP3L CD52 PHLDA1 INPP5B H2BC11 ATP6V0A1 PDIA4 NFKB2 HSPA1A FAS HIRIP3 SELENOP TUBB4B FAM111A NOP56 STRA6 CTLA4 ACLY NUCB2 CASZ1 TAF15 MANF CENPF STAP1 SLBP PAFAH1B3 IGFBP4 ARL4C KIF2C
Column: NIHMS2092659-supplement-4.xlsx-Table_S4-symbol

Genes (305): H2AC8 TSC22D3 IL21 KRT16 TNFSF4 GZMB PYGL H2AC4 DGAT2 LAMC3 C1QTNF4 CNP GUCA1A IGFBP4 GIPR IL7R SLC4A11 LGALS3BP FASN SELP LGALS3 GBP2 VCAM1 ARRDC4 SLAMF7 ELOVL6 NAGS CCRL2 PARP14 XAF1 SELL ITGA7 ABCA1 USP18 TUBA1C LY6S TNFSF11 SLC15A3 ATF5 NDC80 HID1 H2AC20 R3HDM1 VEGFA TNIP3 PRR29 TRMT61A DNAJB9 BASP1 TXNIP C3 ITSN1 PRELID2 NFKBID KLRD1 RIPOR3 TNFRSF8 NT5DC2 EGLN1 EIF2AK2 AGAP1 BCAR1 STAT2 CYB5A NUPR1 GADD45A SDC4 PML PMAIP1 ECM1 SOCS3 TIMP1 BNIP3L PLPP2 CIART SGK1 ADAMTSL5 CRABP2 ARMCX6 BATF3 CASZ1 FAM117B ANXA3 RUNX3 CASP6 SMTNL2 TGM2 ADM AREG MYH10 KLF2 MALT1 FLOT2 ARRDC3 IKZF4 GRAMD1B CXCR3 KREMEN2 BDH2 SOCS1 MARCKS TRAT1 SCCPDH ASPH KLF10 AMZ2 MOV10 JUN LTB4R PLOD2 CCL5 RNF208 RHOD STC2 KPNA2 MAFF CENPF IRF5 IRF7 PDCD1 FAM171B CYSLTR1 GBE1 IL24 SLC2A3 HBEGF RAB33A KLF4 SOCS2 SELENBP1 PROCR GPR18 GBP5 CCL20 CDH23 PREX1 ATP2B4 IL12RB2 MAP3K20 ARRB1 FRAT2 POU2AF1 DDIT3 KBTBD11 CCNF MXD3 ZBTB32 B3GNT8 PPP1R15A MLLT11 FCMR MXI1 S1PR1 EGR2 IFIT1 IL4R HILPDA ILDR1 PIMREG RAB39B DIP2B FKBP11 CD40LG SNX18 IL10RA PLK3 RHOB PKP2 TREML2 FSCN1 FOSL1 CACNA1S CCNB1IP1 HMMR F3 NR4A1 FOS IL2 ARHGEF3 KLRC1 GLA PPM1J RNF19B ISG15 TSPAN13 ADM2 IL2RA GPSM2 PCGF5 MCTP2 ULBP1 TFF1 ACAT2 NR4A3 GYS1 PSRC1 DUSP1 IL17F MAPK8IP3 SUSD3 NKAIN1 CRISPLD2 CCDC184 ACVRL1 LDLR FRMD4B DCXR LAMC2 CCL3 IL23A H1-5 HBP1 COX6A2 PDLIM4 IL1RN PLCXD1 KLHL6 DUSP14 EGR1 SAMHD1 CAPN5 NDRG1 MGLL GADD45B ST8SIA4 ANKRD37 ASCL2 PLIN2 INHBA TNFRSF9 STC1 SLC39A10 RTKN NOS2 CCL4 TEC VLDLR MUC2 RNF130 KRT83 UNC13A IER3 RGS16 NEBL IL18R1 PDCD1LG2 DUSP6 ALDOC KASH5 KHNYN CASTOR1 IL17A SMOX GADD45G PPP1R3B BNIP3 BEND5 GCNT2 SRGAP3 MGARP RAMP3 TIGIT CEBPD ACSBG1 TNF GATM RTKN2 AHCYL2 ENPP2 LIF ABI3 H1-0 NRN1 CSF2 ADORA2A P4HA2 ATF3 ESPN OAS3 DERL3 H1-1 SPRY1 AHR DGAT1 IKZF3 LBP BBC3 ALDH1L2 MYB CXCL10 PLAC8 ALPK2 CDC20 BEND4 PLAUR CD2 GIMAP7 ABHD18 CYP2S1 ERO1A IL22 TMTC2 IRGM IL23R FOXP3
Column: NIHMS2092659-supplement-5.xlsx-Table_S5-marker_genes

Genes (1206): ITK AURKB ENTPD1 IKZF4 RACGAP1 ASB16 ENC1 SQSTM1 LBP MAFF CLK1 MAP3K8 SOCS1 H2AZ1 MCM3 JPT1 IRF5 MAP1LC3A GNA13 AVPI1 VPS37B CD80 PDGFA RAMP3 S100A11 ARHGAP31 DNAJB9 EIF4E3 P4HB IL17RA IRAK2 RAB39B CACYBP FZR1 IL17A ZNF318 SMC2 IL16 COX6A2 STX11 KDM6B CRMP1 CPNE2 CCNB2 HMGB1 IL9 RASA3 RAB33A MT-CO1 CSF2 ZMAT3 LGALS3BP DTX3L THEM6 CCDC71L ITGA4 RAB34 PSRC1 H1-4 PRELID2 TIMP2 S100A3 LGALS1 PRR13 PDCD1 EGFR ASPM COX4I2 RAB20 GUCA1A NR4A3 LTB4R GMFG RAMP1 MIF IL33 PLK3 FOSL2 ARHGEF3 ALDH1L2 GADD45G KCNA3 CD27 MVD STARD10 FBXO5 ENO3 RASSF1 CD69 CDKN3 HSD17B7 MAPRE2 SCCPDH LFNG PAK1IP1 FAM171B CCR7 CD53 SMTNL2 NRIP1 KIF2C S1PR1 BUB3 NEFH RPS15A MTAP HNRNPU BCAR1 NUCLEOLIN STMN1 MYO5A SLC29A3 ATP2A2 CTSW ERG28 TSPAN3 IKZF2 CDCA2 KCTD14 CASP6 CKB ACVRL1 H2AC6 CDCA5 CISH CRYBG1 MYL12B N4BP1 CD83 IL17F LGALS3 PLCD4 CTTN FAS BCL2 MIS18BP1 RNF208 POU2AF1 HYLS1 DUSP4 PICALM PDLIM5 IRF8 PLCXD1 KBTBD11 GPR65 ABCB9 TOMM5 MT-ATP6 PENK DST UPB1 PLP2 IL7R NAGS FAM117B IFIT2 CEP162 CNIH3 EVL VWA1 CCDC88A FSCN1 PLEKHF2 ZBP1 DDIT3 NMRK1 CARD19 PDCD1LG2 TACC2 STAT3 MIB2 RAP2B TM4SF5 PRXL2A MED14 ZBTB1 CITED2 IL12RB2 GEM CD40 DUSP22 GIMAP5 ACTB ASB2 SMIM3 RRAS FAM162A ARMCX6 DNAJA1 ANXA4 FAH NINJ1 PRDM16 CCND2 SEMA4C OLFM2 VLDLR ABHD18 NAA40 CPOX PDE6D CD81 PRR29 TEC FLOT2 FCMR PRNP KLRD1 NFATC1 LY6E SH2D1A CXCL10 FHL2 SLC7A5 NKG7 RRAD RGS16 LARS2 YPEL3 TMSB4X RRM1 SERTAD1 MAP2K3 TREML2 SERPINE1 RHOF HNRNPDL KIFC1 PCGF5 MYO10 ARHGEF39 SFPQ SESN2 BASP1 CD274 CCDC191 CACNA1S TNFRSF4 H4C9 SDC4 DNTT HMGCS1 UBC TENT5C CD28 MCM5 IER3 CCL20 MILR1 IMPA2 ATF7IP IDI1 GATM CCNE2 HSD17B10 MPZL3 HSPA8 PDE7A ADM RDM1 PRXL2C TGM2 PLEKHA2 AREG MCM7 RAC3 STRA6 RRP12 USP22 PLCD1 ARL6IP1 ALDOC KNL1 TUBA1C JAK2 ADORA2A PDE4B FYB1 CHD3 ACSL6 TRAT1 OSBPL3 DNAAF5 MYC AFP MT-ND6 MTMR7 DGAT1 ZDHHC2 HDGFL3 ACLY ANKRD33B H1-10 TUBA1B ATM CASP3 SLC7A3 OSM KLHL24 STAT4 HNRNPAB RHOB PKP2 PFKP MYB CCR6 RIMS3 STARD5 KLF6 CBX4 TXNIP ADAMTSL5 ALCAM CASTOR1 RORA LAMC2 GIMAP6 GIMAP7 B3GNT2 ADM2 RGS2 MSH6 SLAMF1 INSL6 MT-ND4 RUNX3 SERPINE2 VEGFA CHCHD4 MAP1B MPHOSPH6 HNRNPA3 ZFP36 RILPL2 FOSL1 IL24 FEN1 SIGMAR1 ARL5B TCF19 GBP2 CCN1 PLSCR1 ARRDC3 GIMAP4 RAB11FIP1 NT5DC2 GBP5 MPZL2 FRMD4B EGR3 KLRC1 EGR1 SRSF7 XBP1 E2F1 IL1RN BEND5 NOLC1 ANGPTL6 AHNAK ZNF296 TSPO ENPP2 ACSBG1 SUSD3 BRCA2 TNFSF4 SLC43A3 LUM BAMBI IFITM3 SLAMF7 RIPOR3 MXI1 MGLL JARID2 RRAS2 ALPK2 DERL3 IL18R1 LRRFIP1 TOX2 SPSB1 TUBB2B TNIP3 TMEM176A CALCRL FAU CD3G TSPAN13 FUBP1 PARP14 KRTCAP3 SMOX CNP NKAIN1 ARID5A PRC1 SLC3A2 RASGRP1 CTSF STK38L CASP4 TIPARP PDE4D STC2 PDCD4 TNFRSF8 PPAN CCDC86 MYO3B ESCO2 RFLNB ITGA3 DBI NUSAP1 YPEL5 MT-ND5 TAGAP LCP2 PIM1 AKAP13 NEK6 TIMP1 DGAT2 ANXA5 SLC13A3 THEMIS CAPG SLC15A3 H3C8 VAT1 ADORA2B CDCA3 CPD CRTAM ITGA7 SATB1 IL2RB ECE1 BATF IRF4 KRT16 IGFBP4 P4HA2 KLK8 COX6B2 ANXA2 H2BC14 LXN TBX21 E2F8 JUNB SOX4 GPR18 KCNMB4 PLPP2 BUB1B PPP1R15A SAG ERO1A UNC13A TAF15 HBP1 PCCA PTPN4 PTPN22 SH2D2A IL22 STAB1 BNIP3 EGR2 MAST4 CD86 CSRNP1 HILPDA PHLDA1 DOCK10 JUND LDHB UNG CCNB1IP1 MAPKAPK3 ITSN1 DNAJC3 STC1 GLIPR1 GDF15 CENPA RNF157 PTPN1 ISG15 MYH10 SRGN CHST12 LAG3 SELP PTGER2 TMEM140 SP140 HMGN3 SKIL CCNB1 DUSP14 YDJC PDIA4 RAB11FIP4 MSMO1 KLF2 SLC7A1 TSC22D3 CTLA4 CDH23 MAPK8IP3 HIVEP3 GADD45B SLC35B1 TGFB1 SLC4A11 GGTA1 CHCHD10 SELL CDC6 ILDR1 RRAGD IRGM GPR146 PROCR AGPAT3 PPP1CB B3GNT8 NFKBIE PPM1J CDK1 ATP1B1 NIN H1-1 AMZ2 KLF4 PELI2 ESPN CKS2 CCR8 SPC25 CDC25B SCD CD5 BSN PYGL S100A6 MT-CO2 BCL2L11 KCTD11 TNF UPP1 TIGIT TACC3 AXL MAGED2 RGS10 PPIA TMEM176B CD52 ATF6 PSMB9 RTKN2 FES LCP1 BATF3 UBE2S LAD1 ATF3 MAT2A ASCL2 PMAIP1 ABI3 PXN ACTN1 HERC6 BBC3 ST6GALNAC4 GYPC TMEM97 TEX15 ARHGAP45 CAMK2N1 DCXR ANXA3 ALDOA LY6K CHD7 NUCB2 BTG1 CEBPB GADD45A TNFAIP8 ACAP1 ELOVL6 F3 OSBPL2 HSP90AA1 HEMK1 DUT CDKN1A TTC39C H2BC11 TENT5A NR4A2 LPXN CCNG2 CEP55 LONP2 FURIN PLCG1 FOXO1 LY6S GZMB CD5L GCH1 IFRD1 B4GALT1 UBASH3B LIPG CYTH4 PPID GAP43 ANKRD37 PARP4 TGFBR1 PLAAT3 RAD51AP1 INCENP SLC39A10 MCM4 PDZK1IP1 IL23A IAH1 IL4R PPRC1 PDPN FOXP1 H2AX TESC ITGAV GLA OASL SLA ATF5 INKA2 EHD3 TIAM1 CELA1 DUSP3 NCF1 FTH1 H1-2 SDCBP2 IER2 TDRKH KIF11 SOX5 CEBPD TMEFF1 CDCA7 CIART EPB41L2 MCM6 ENDOD1 SYNGR1 CLCF1 ASPH VSIR IL21 LIG1 CDCA8 KLHL6 TEX264 IRF1 TG CXCR3 KLF10 TPD52 APLP1 NOP56 GRAP2 RRM2 ERMN STAP1 RPS27L EIF2AK2 PRR7 KRAS GOLM1 RFC3 MCTP2 MALT1 CYB5A FBXO2 DUSP2 PNRC1 H4C4 TSPAN6 SAPCD2 FOS SAT1 EIF4A2 PLK1 EXO1 HMGN1 PLAUR CREM NCF2 IKZF3 MGARP TUBB4B DPP4 NFKBIA MXD3 PIM2 ZBTB32 H4C14 CASZ1 CD9 HIF1A EVA1B VCAM1 DDIT4 YPEL2 NT5E KIF4A DLG2 STAT2 SDF4 EEA1 DAPL1 CYB5R1 DDX3X TPBG GFPT2 ZFP36L2 INTS4 BIRC5 TRAK1 CD84 H1-5 REEP6 H2AC15 SFN CST7 LIF R3HDM1 CLSPN HSPA4L SELENOS UHRF1 IL2 BHLHE40 FUT8 LPP KIF20A FLNB CBLB UCHL1 MAF GPR83 UTF1 INHBA SNX10 SMAP2 FLOT1 H1-0 CRIP1 TPX2 LDLRAD4 ICOS TFF1 CYP2S1 LYSMD2 BTLA LY75 ORAI1 TGFBR3 MICAL1 GRN SEC11C CTSC CYSTM1 APLP2 IL3 OGFRL1 KYNU ARAP2 PLA2G12A CAPN2 GRAMD1B SERPINF1 EEIG1 NFKBIZ SLAMF6 EGLN1 NDC80 NPC2 MANF KHNYN GPSM2 SYTL1 CALR CDKN2D MUC2 PTPN5 SMYD3 TMTC2 MGST3 CD74 TAPBP GZF1 STK39 ADGRE5 CCDC184 CYTIP CRELD2 SPRY1 HEG1 CCR4 NOS2 H3C6 SAMHD1 ISG20 NIBAN1 LDHA RHOQ HERPUD1 ME2 RIPK2 HYOU1 CHAC1 RAP1B TFRC UBE2C CD247 CD8B XAF1 TRAF1 PPIC PRDX1 SHMT1 PLEC CXCL3 NTRK3 DLEU7 NEBL PTMA CD40LG ABCA1 OAS3 CEP290 MOV10 CD72 HID1 C1QTNF12 DNAJB11 EMP3 DNMT1 IL1A DUSP1 GSTM5 DOT1L UBALD2 SEL1L CYP51A1 KIF22 ITM2A FASN ID1 CYP11A1 RNF19B RNF149 PLOD2 BDH2 LTA ODC1 SEMA7A DDT HCLS1 CHAF1B AGAP1 SGK1 TOP2A GPR183 CASP1 S100A10 CD70 ULBP1 PML CCL5 PDLIM4 BEND4 ATAD2 SERP1 FOXP3 SHISA5 IFITM2 HMOX1 RGS1 HSPA1A CDC20 H1-3 SLC2A1 SLBP INPP5B PIM3 IRF6 SOCS3 TYMS TUBB6 KIF21B CYRIB KRT83 ECM1 DUSP6 SMAD7 H2AC4 LGALS7 AHCYL2 TAPBPL RICTOR GART METRNL IFIT1 STAT1 PKP3 IL23R GSTT2 SDC3 NPM1 MED30 ZFP36L1 RTKN MARCKSL1 HSPA5 TBC1D4 LSP1 ATP2B4 EGLN3 EBF1 NIBAN2 FUS LMNB1 PINK1 KASH5 PCLAF SRGAP3 ARID3A ATXN1 BCL3 USP18 TK1 FABP5 CD44 FLNA CCL3 LAMC3 ARRB1 SLC16A6 PLIN2 KCNK7 RRS1 CRIP2 ASNS ACTG1 PIK3R1 MAGED1 SDF2L1 CTH PREX1 ING2 DGLUCY HMGB2 CKAP2L ASS1 TNFAIP3 ID3 PHLDA3 CENPF PBK PLK2 STRIP1 DIP2B VIM SNX18 CAPN5 DCLK1 PDIA6 SWAP70 SLC2A3 PIMREG RPL30 NFIL3 CCRL2 TNFRSF18 TRIB3 GYS1 RPA2 C3 GIPR GRAP NDRG2 NFKBID CIAPIN1 TUBA4A IL2RA DDIAS HNRNPLL NABP1 LIPE GNL3 IL21R HDAC7 H2AC8 SRM CX3CR1 HIRIP3 SCD5 CDKN1B RHOC FAM111A GPX1 GALNT12 CCNG1 KPNA2 SYTL3 CDT1 GBP7 ITGB2 SMPD1 HNRNPD TNIP2 MTSS1 LDLR DNAJB1 RBPJ NFKBIB MLLT11 MLF1 CCNF MKI67 GLS2 SELENBP1 NAB2 CENPE HMGCR ANKRD55 H2AZ2 JUP SRSF2 CCNE1 BIN1 MXD4 TSPAN4 HACD1 HBEGF GBE1 REL ATP6V0A1 TNFSF8 TMSB10 PMEPA1 SLC2A6 GATA3 NIPAL1 ST8SIA4 IFI27 AURKA BTG2 SELENOP ATP11B CENPM FAM107B PPFIBP1 AHR DCTPP1 LRRK2 DGKA MARCKS CRISPLD2 ITM2C FRAT2 FKBP11 NFKB2 GBP4 MBNL3 NOP10 ID2 KREMEN2 CNDP2 GTSE1 COXFA4 BACH2 PDGFB TNFRSF9 FILIP1L C1QTNF4 CCL4 NCOR2 RNF130 ZYX THY1 IMPG2 EEF1A1 PTP4A3 NDRG1 CD200 RBMX MYH9 FCRL1 HSP90B1 MXD1 ARL4C BIRC3 ACAT2 HSPH1 PTOV1 IZUMO1R PYCARD CLDND1 MUC1 CRABP2 IFIH1 GPR171 CCNA2 CLCN5 GCNT2 CYSLTR1 DHFR PLEK SLC16A3 PAFAH1B3 BNIP3L SEMA4F MIIP ANGPTL2 TNFSF11 DUSP5 TMEM163 JUN IRAG2 PRR11 NEURL3 POU2F2 MAP3K20 AFF1 TNFRSF13B RGCC HK2 ICAM1 CD101 LRRC8C CTSL SELPLG RARA CD226 EBI3 TESPA1 GALNT9 TRMT61A EHBP1L1 RORC GRINA GPR68 AQP3 TRPS1 AGPAT4 RPS12 PIK3R5 PKIB CLDN4 IRF7 GNPNAT1 PPP1R3B CD2 PTMS EHD4 POLR2G OSTF1 CALM2 PTGS2 LMNA H2AC20 PDIA3 PLAC8 LTB TNFSF9 SESN3 PRPS1 HMMR RHOD B4GALT4 SOCS2 NR4A1 ARRDC4 NRN1 IL10RA NUPR1 NEIL3
Column: NIHMS2092659-supplement-6.xlsx-Table_S6-symbol

Paper: PMC12443480
